Source: Rummagene, which extracts columns of genes from supplementary tables. Genes are given as human symbols even where the study used another organism, and not in the table's order.

Genes (6): GRIN2B, SH3TC2, RPS6KA5, TMED3, KCNJ6, NOX5
Column: RA-015-D5RA02993G-s001.pdf-4-KCNJ6

Paper: PMC12235723
